Source: Rummagene, which extracts columns of genes from supplementary tables. Genes are given as human symbols even where the study used another organism, and not in the table's order.

Genes (15): IL7, IL17A, IL1RN, CXCL10, IL6, IL5, IL4, CCL5, IL9, VEGFA, IL15, IL2, IL13, CCL2, IL10
Column: CEJI-46-45500.nxml--Biochemical_parameters
Caption: clinical parameters (PPD, CAL, GI, PI and BOP) and biochemical parameters are shown at **Table 4**  Comparison of biochemical parametersPPDEotaxinpFGFG-CSFGM-CSFIFN-γIL-10IL-12IL-13IL-15IL-17IL-1βIL-1raIL-2IL-4IL-5IL-6IL-7IL-8IL-9IP-10MCP-1MIP-1αMIP-1βPDGF-BBRANTESTNF-αVEGF

Paper: PMC8808303
